Paper: PMC7426635
Source: Rummagene, which extracts columns of genes from supplementary tables. Genes are given as human symbols even where the study used another organism, and not in the table's order.

Column: bsr-40-bsr20200764.nxml--Genes
Caption: an important method of BC treatment according to the intrinsic sub-types. As shown in **Table 4**  Relapse free survival between SLC family 39 genes expression and endocrine therapy status of breast cancers patientsSLC39A1SLC39A2SLC39A3SLC39A4SLC39A5SLC39A6SLC39A7SLC39A8SLC39A9SLC39A10SLC39A11SLC39A12SLC39A13SLC39A14
Genes (14): SLC39A1, SLC39A10, SLC39A11, SLC39A12, SLC39A13, SLC39A14, SLC39A2, SLC39A3, SLC39A4, SLC39A5, SLC39A6, SLC39A7, SLC39A8, SLC39A9
